Paper: PMC2441474
Gene lists read by software from the paper's tables and supplementary files (Rummagene). Names were converted to human gene symbols, whatever the organism studied; row order is not kept.

Column: gb-2008-9-5-r88-S1.xls-analyzed_HB3-genes-Unnamed_10
Caption: Additional data are available with the online version of this paper. Additional data file **1**  Additional data file 1P. falciparum genes included in the circular PCA analysis  Click here for file
Genes (5): C5, C3, C6, C4A, C2
